Source: Rummagene, which extracts columns of genes from supplementary tables. Genes are given as human symbols even where the study used another organism, and not in the table's order.

Genes (5): TNFRSF4 MMP14 COL5A2 MMP13 TP53BP1
Column: v1.xml-Table_I-Abbreviation

Genes (5): MMP15 ARHGAP6 PRDM16 COL9A2 PDCD4
Column: v1.xml-Table_II-Abbreviation

Paper: PMC3433042
